Paper: PMC4668116
Source: Rummagene, which extracts columns of genes from supplementary tables. Genes are given as human symbols even where the study used another organism, and not in the table's order.

Column: v1.xml-Table_2-Gene_Symbol
Genes (6): ANK1, CACNA1E, CLIC4, FLT1, MMP21, PFKFB3
